Paper: PMC11377783
Gene lists read by software from the paper's tables and supplementary files (Rummagene). Names were converted to human gene symbols, whatever the organism studied; row order is not kept.

Column: 41598_2024_Article_71581.nxml-Table_8-F; 41598_2024_Article_71581.nxml-Table_9-F
Genes (10): ATP5PF, F10, F11, F12, F2, F3, F5, F7, F8, F9
